Paper: PMC6593542
Source: Rummagene, which extracts columns of genes from supplementary tables. Genes are given as human symbols even where the study used another organism, and not in the table's order.

Column: 41065_2019_Article_97.nxml--Gene_symbol
Caption: highly expressed proteins in GCs of bovine DF and SF are shown below (Table **1**)  Top 40 highly expressed proteins in GCs of bovine DF and SFALBVIMACTG1HIST1H2BIGSTA3SERPINH1HIST1H2ACHBBHSPA5ATP5BHBAHSP90B1TUBB4BPDIA3–3 SVHSPA8GAPDHHSPB1CSE1LENO1MDH2P4HBATP5A11 SVC3CALREEF1A1HSPD1CKAP4CYP11A1ANXA6PDIA6GANABKRT8HNRNPA2B1PPIBPPIAOAT
Genes (35): GANAB HSPD1 HSPA8 HNRNPA2B1 C3 P4HB PDIA6 PPIB SERPINH1 KRT8 CALR ALB GAPDH ACTG1 H2AC6 ATP5F1A HSP90B1 ANXA6 MDH2 ATP5F1B CYP11A1 PPIA SCN2A VIM GSTA3 OAT ENO1 HBB PDIA3 HSPB1 CKAP4 CSE1L TUBB4B EEF1A1 HSPA5

Column: 41065_2019_97_MOESM1_ESM.xlsx-Sheet1-Gene_name
Caption: upregulated proteins (fold change≥2) and 233 downregulated proteins (fold change≤0.5) in DF (Additional file **1**)  259 differentially expressed proteins. (XLSX 54 kb)
Genes (243): TUBB RPL32 EIF1B IST1 NDUFB6 EIF2S3 DDX1 ITGAV GSTZ1 CNN3 TFG C8B RPL19 ELAVL1 PDCD5 PABPC1 KIF5B RPL13 CELF1 RPL34 RBM10 TXNL1 CACYBP HDLBP ZKSCAN1 NUCLEOLIN HAT1 RPL17 UPK1B MTHFD1 AKR1A1 NPM1 ACAD9 FGA MCCC1 MFGE8 G3BP1 MAT2B IPO7 EDF1 ARHGDIA RPS8 OGN GM2A DYNC1I2 PABPC4 CNBP PKM ELOC H2AJ HSPB1 HMGN1 PAPSS2 CCT6A YWHAH YWHAB PLD3 SHMT2 NOLC1 RPS10 SON FGG ATP6V1E1 SCO1 COL4A4 MRPS22 POLR1C RPL26 ELOB HMGB3 LMAN2L ASRGL1 FUS SUGT1 RPS26 SMARCE1 GNG10 SNTB2 RPL22 GALK1 SNRPD3 TLL2 EIF3I RPL37A ZRANB2 PCBP1 RPS18 NEDD8 FASN MYBBP1A RPS13 UQCRB ALAD GSTM3 ACAD10 STX12 COPZ1 TTLL12 CDC37 ATP6V1B2 EIF3J RPS17 COX5B NUP107 HDGFL3 PITPNB PEX14 UBXN7 YWHAG EIF4B TUBB4B PAICS ILF3 EEF1D SIL1 TRMT112 RPS3A RPS6 GTPBP1 MMUT CLIC1 STMN1 CUL4A FHL1 LSM7 RPL24 STIP1 RBM3 DCTN2 RPL21 EPHX2 HNRNPDL RPL4 GMPPB ATP2B4 C8G ACTA2 EIF1 NAP1L1 PCMT1 MAPRE1 TPM3 ADRM1 EIF2A MCM6 SUMF1 EIF6 DDX5 ADSL GUK1 RAC1 FLOT2 GLRX3 RPS19 YBX1 PA2G4 RPS20 EIF5 SIAE PAFAH1B2 RPL13A RPL5 TALDO1 DAZAP1 ZNF428 RANGAP1 RPL7 TPT1 SRSF6 DNAJC9 ANP32E STAG2 PTMA FGB CCT5 ERH RPL23 OTUB1 XRCC6 HSP90AB1 NCSTN ACSS1 ARPC1A EIF5A RAD23B CTNNBL1 RPL27 ROR2 MIF PBRM1 FARSA SKP1 RPL28 STX7 KIF17 NASP DDX3X NCBP1 VPS4B H1-3 XRCC5 LPCAT1 YWHAQ RBP1 PPIA RBM4 EEF1A1 XPNPEP1 SOD2 AGA HMGB1 PSMB6 DBNL CHD4 PDS5A CRK DDX21 DYNLRB1 PLIN2 RAVER1 RALY CCAR2 EIF4A1 ALYREF QSOX2 TUBA1C ST13 NAA15 CPSF6 NMT1 IPO5 RECQL RPL36 MRPL28 DDRGK1 RAB11B RPS15 EIF4G2 CFL1 RPL39 OLA1 RPA1 FOXL2
